Gene lists read by software from the paper's tables and supplementary files (Rummagene). Names were converted to human gene symbols, whatever the organism studied; row order is not kept.

Genes (23): APBB1 BOD1L1 BRD4 CABIN1 CAD CDK13 CHD4 CTR9 GANAB HSP90AA1 IQGAP1 KDM5A LAMB1 LAMC1 MINK1 NAA15 PHIP POGZ PYGL RACGAP1 ROCK2 TJP2 USP4
Column: 13073_2019_709_MOESM8_ESM.xlsx-S39-Table_S39_Functional_effects_of_DNMs_on_23_plausible_candidate_genes_in_cases; 13073_2019_Article_709.nxml--Candidate; 13073_2019_Article_709.nxml--Gene_ID
Caption: genes are likely to have functional effects, we analyzed them with PROVEAN and SNAP2 [3**8**]  Additional file 8: Table S39. Functional effects of DNMs on 23 plausible candidate genes in cases, Table S40. De novo mutations in validation set, Table S41. Human CHD genes, Table S42. Mouse CHD genes

Genes (896): A3GALT2 AASDH ABCA12 ABCA3 ABCC11 ABCC3 ACACA ACAD10 ACADL ACMSD ACOT4 ACSF3 ACTN4 ADAMTS13 ADAT3 ADCK2 ADCY5 ADCY6 ADCY8 ADGRB3 ADIG ADSL AFAP1L2 AFF1 AGL AGPAT5 AGRN AHNAK AHNAK2 AIF1L AK8 AK9 AKAP1 ALDH3B1 ALDH9A1 ALOX15 ALPK2 ALPK3 ANGPT2 ANGPTL5 ANKRD11 ANKRD12 ANKRD44 ANKRD53 ANO8 ANXA5 ANXA9 AOAH AOPEP AP2A1 AP4B1 APC APC2 APLF APPL1 ARAP2 ARHGAP28 ARHGAP35 ARHGEF12 ARHGEF15 ARHGEF26 ARHGEF37 ARID1B ARID2 ARID3A ASAP2 ASB10 ASIC4 ASPNAT ATAD5 ATG2A ATM ATOSA ATP11B ATP13A4 ATP1A4 ATXN7L2 AVPR1A B3GNT6 B3GNT9 BAIAP3 BAZ2B BCAR1 BCL11B BHLHE40 BIRC6 BLTP1 BLTP3B BOD1L1 BSN BTBD6 C1QBP C1orf167 C2CD5 C3 C5orf46 C9 CABLES2 CACNA1C CACNA1E CACNA1H CACNA1I CACNA2D1 CALCR CAND2 CASP8 CATSPERT CBY2 CC2D1B CCBE1 CCDC110 CCDC13 CCDC141 CCDC22 CCDC39 CCDC7 CCDC91 CCDC93 CCND2 CCNT2 CD163 CD34 CD44 CD99L2 CDAN1 CDC45 CDH11 CDH23 CDKN1A CEMIP2 CEP126 CEP295 CEP68 CFAP46 CFAP58 CFAP65 CGAS CHAMP1 CHD1L CHD4 CHD7 CHD8 CHMP1A CHRM3 CHRM4 CHRNB4 CHTF18 CIAO3 CIP2A CLSPN CLTCL1 CLUH CNGA2 CNNM2 CNOT12 CNR1 COL11A2 COL12A1 COL15A1 COL20A1 COL22A1 COL23A1 COL27A1 COL2A1 COL4A2 COL7A1 COLEC10 COMMD9 CPAP CPEB1 CPEB4 CPT1B CRAMP1 CREBBP CREG2 CSMD1 CSMD3 CSNK1D CSTPP1 CTNNB1 CTRB1 CTU1 CYC1 CYP11A1 CYP1A1 CYP3A5 DAAM1 DAB2 DALRD3 DAPK1 DAZL DCAF1 DCAF8 DCST1 DCTN1 DDX11 DEF6 DEFB135 DEGS1 DENND2D DENND4B DET1 DGKD DGKZ DHRS12 DHTKD1 DIP2A DIP2C DIS3L2 DLG5 DLK1 DNAH14 DNAH17 DNAH5 DNAJA3 DNAJC10 DNHD1 DNM1 DNM1L DOC2B DOCK1 DOCK7 DPAGT1 DPM2 DRC7 DSCAM DSCAML1 DSP DUOX2 DUSP11 DYNC2H1 EBF3 ECEL1 EDEM3 EDNRA EEPD1 EFCC1 EHD1 EHMT1 EIF3J EIF4A3 ELAC2 ELK4 ELMO2 ELMOD2 EME2 EML5 ENTHD1 EP400 EPHA6 EPX ERC1 ERCC6 ERFE ERG ERGIC2 ERI2 ESPL1 ESPNL ETS1 EVPL EXOSC2 EXOSC6 EXT1 EYS F2 FAM135A FAM13A FANCI FAT3 FAT4 FBLN2 FBN3 FBXO24 FBXO27 FBXO9 FCGBP FCN2 FCRL6 FER1L6 FGD3 FGF2 FGFR2 FHIP2A FHOD3 FLG FLNC FLRT2 FLT1 FLT4 FNDC1 FOCAD FOXC2 FOXD3 FOXJ1 FOXK1 FOXP4 FRAS1 FREM1 FRMPD4 FSAF1 FSCN2 FSHR FSIP2 FUS FYB2 GAB1 GAPVD1 GATA4 GATAD2A GCNT1 GDF1 GET3 GFI1B GFM2 GFRA2 GGA1 GIGYF1 GLRB GML GNAL GNB1 GNB4 GPR132 GPR142 GPR176 GPR20 GPR37L1 GRHL3 GRIK3 GRIN2B GRIN3A GRIN3B GSN GSTA5 H1-4 H3C6 H6PD HAAO HACL1 HAUS8 HAX1 HCN1 HECTD1 HECW1 HERC2 HERC6 HHAT HHIPL1 HLA-DOB HMCN1 HNRNPL HNRNPM HOMER1 HOXA10 HOXA2 HPR HR HSPA8 HTATIP2 HYCC2 HYI IARS2 IFITM1 IFRD1 IFT172 IGFN1 IGSF3 IGSF8 IKZF4 IL17REL IL4R ILDR2 ILF3 INPP5A INSR INTS14 IRAK1BP1 IRAK4 IRF6 IRX2 ITFG2 ITGA10 ITGA11 ITGB4 JAML JPH4 JUP KALRN KAT2A KAT7 KCND2 KCNJ9 KCNK18 KCNV2 KDF1 KDM3B KDM5B KDM6A KDR KIAA0319 KIAA1217 KIAA1614 KIF17 KIF1A KIF20B KIF26A KIF27 KIF3C KIF9 KIFAP3 KL KLF2 KLHL35 KLHL36 KLK11 KMT2C KMT2D KMT2E KRTAP10-5 KRTAP16-1 KSR1 L2HGDH LAMA2 LAMA3 LAMA5 LAMB4 LARGE2 LCLAT1 LDB2 LDHAL6B LETMD1 LHX2 LHX6 LIAT1 LIPC LMF1 LMTK1 LMTK2 LONRF3 LPL LPXN LRIG1 LRP1 LRP1B LRRC18 LRRC43 LRRC49 LRRK1 LYPD4 MAMSTR MAN2B2 MAOA MAP1B MAP1S MAP2K2 MAP3K11 MAP3K8 MAPK4 MARCHF4 MARCKS MAS1L MAST4 MAVS MCTP2 MDC1 MECOM MED26 MEIKIN MFHAS1 MGAM MIA3 MIB1 MIB2 MICALL2 MINPP1 MKS1 MLNR MLST8 MMP10 MPEG1 MRC2 MRGPRX4 MROH8 MRPL12 MRPS5 MST1 MTCL3 MTF2 MTHFD1L MTR MTTP MTUS2 MUC5B MUSK MUTYH MVP MYH1 MYH7B MYLK3 MYO18B MYOM2 N4BP1 NAA15 NALCN NAPA NBAS NCKAP5L NEB NECAB2 NEDD4 NEK10 NGF NIN NIPSNAP2 NKD2 NLRP1 NLRP2 NLRP6 NOC2L NOTCH1 NPB NPTN NR1H4 NR2F2 NR6A1 NRCAM NRDC NRL NRXN3 NSD1 NTSR2 OBSCN OGG1 OIP5 OLFM1 OLFML2A OLFML3 OPTN OR10R2 OR1D5 OR52W1 OR6C3 OR8B8 OTOF OTOS OTX2 OXTR PACS2 PAF1 PAK3 PAK4 PANK1 PARD3 PARD6B PAX7 PCDH20 PCF11 PCIF1 PCLO PCNX2 PCSK6 PCSK7 PDE3A PDE9A PDGFRB PDZD8 PEX10 PEX19 PFKP PHF3 PIGX PIRT PITX1 PKD2L1 PKP3 PLA2R1 PLAU PLCL2 PLEC PLEK2 PLEKHG4B PLEKHO1 PLVAP PLXNB2 PLXNB3 PNKP PNN PNPLA7 POLD1 POLE POLH POLR3A POTEF PPL PPM1A PPP1R12A PPRC1 PRDM9 PRG4 PRKAR2A PRKDC PRR35 PRRC1 PRRC2A PRRT3 PRTG PSME4 PTCH1 PTGFRN PTH1R PTPN11 PTPN4 PTPRB PTPRM PTTG1 PUS7L PXDN PXK PXN PXYLP1 RAB11FIP4 RAB11FIP5 RAB8A RABEP1 RAF1 RALGAPA1 RALGPS1 RBM12B RBM14 RBM44 RBM46 RBM7 RCC2 RECQL5 RELA RERE RESF1 RET REXO1 RGMB RGS22 RIMBP2 RIN1 RNASEH2C RNF135 RNF149 RNF157 RNF169 RNF19A RNF213 RNPEP RPL3L RPTOR RPUSD1 RRN3 RSPH1 RTKN2 RTL1 RUSC1 RUSC2 RXFP3 RYK RYR1 RYR2 SALL1 SAMD1 SARM1 SAXO6 SCARA3 SCIN SCML4 SCN4A SCN7A SCRIB SCUBE1 SDC1 SDK1 SDK2 SEC14L3 SEC14L5 SEC31B SELENOH SELP SEMA3G SEMA5A SEMA7A SERBP1 SERPINE3 SESN1 SETD5 SH2D3C SH3GL2 SHB SI SIGLEC9 SIN3B SIPA1L1 SIRPA SIRT5 SLC11A2 SLC14A2 SLC16A7 SLC22A10 SLC24A4 SLC25A37 SLC26A3 SLC33A1 SLC35E4 SLC38A10 SLC39A11 SLC39A4 SLC39A6 SLC3A2 SLC43A1 SLC60A1 SLC67A1 SLC6A18 SLC8A3 SLITRK5 SMAD2 SMAD5 SMAGP SMIM29 SMPDL3A SNAP25 SNRK SNX14 SNX19 SNX2 SNX5 SOS1 SOX10 SOX17 SOX9 SP1 SP140 SPATS1 SPATS2 SPINK1 SPMAP2 SPOCK3 SPSB2 SPTBN1 SPTBN4 SRPRA SRRM2 SSX2IP STAB1 STAB2 STARD13 STAT5A STK11IP STRN SUGCT SULF2 SYMPK SYPL2 SYT16 SYTL2 SZT2 TAS2R8 TBC1D10B TBC1D14 TBC1D4 TBX5 TBXT TCF25 TCHH TCOF1 TDRD6 TEKT2 TESMIN TFAP2D TFR2 TGM1 THAP11 THRAP3 THSD7A TIGAR TJP3 TLE2 TLK1 TLR4 TM4SF5 TMC3 TMCC1 TMED6 TMEM135 TMEM200C TMEM209 TMEM229A TMEM44 TMEM63B TMEM67 TMEM94 TNC TNFRSF8 TNK1 TNK2 TNPO3 TNRC18 TNRC6A TNRC6B TPK1 TPR TPST2 TRHR TRIM23 TRIM26 TRIM45 TRIM56 TRIM68 TRPC7 TRPV3 TSEN2 TSNARE1 TSR1 TTBK1 TTC1 TTC28 TTC6 TTN TULP1 TUT7 TYRO3 UBA2 UBN1 UBN2 UBR4 UMOD UNKL UPK3B USP10 USP19 USP33 UTP6 VEGFA VEGFC VILL VPS13A VPS13B VPS13C VPS39 VWA3B VWA5A WDR37 WDR41 WDR59 WDR6 WDR62 WDR7 WIPI1 WNK2 WNK3 WNT7A XDH XYLT1 YEATS2 YIF1A ZBED1 ZC3H7A ZCCHC9 ZDBF2 ZDHHC11 ZFC3H1 ZFHX3 ZFP90 ZKSCAN7 ZMYM1 ZNF169 ZNF18 ZNF22 ZNF263 ZNF34 ZNF35 ZNF366 ZNF394 ZNF414 ZNF415 ZNF423 ZNF469 ZNF521 ZNF548 ZNF559 ZNF609 ZNF646 ZNF75A ZNF787 ZNF804B ZNRF2 ZP1 ZP2 ZPLD1 ZSCAN10 ZSCAN32
Column: 13073_2019_709_MOESM8_ESM.xlsx-S40-Unnamed_5

Genes (144): ACTB ACVR2B ADAMTS10 ADNP ANKRD11 ARHGAP31 ARL6 ASXL1 ATIC B3GALT6 BBS1 BBS12 BBS2 BBS7 BCOR BRAF CACNA1C CBL CCDC40 CD96 CDKN1C CEP290 CEP57 CFC1 CHD7 CHST3 CITED2 COX7B CREBBP CRELD1 DDX11 DHCR7 DOCK6 DYNC2H1 DYNC2I1 ECE1 EFTUD2 EHMT1 ELN EOGT ESCO2 EVC EVC2 FBN1 FGFR1 FIG4 FKTN FLNA FOXC2 FTO GATA4 GATA6 GDF1 GJA1 GLI3 GPC3 HOXA1 HRAS IRX5 JAG1 KANSL1 KAT6B KIF7 KMT2D KRAS LBR LEFTY2 LRP2 LTBP4 MAP2K1 MAP2K2 MED12 MED13L MEGF8 MGP MID1 MKKS MYH6 NEK1 NF1 NIPBL NKX2-5 NKX2-6 NODAL NOTCH1 NOTCH2 NPHP3 NR2F2 NRAS NSD1 NSDHL ODAD1 OFD1 PITX2 PQBP1 PTPN11 RAB23 RAF1 RAI1 RBFOX2 RBM10 RBM8A RIT1 ROR2 RPL11 RPL35A RPL5 RPS19 RPS26 SALL1 SEMA3E SF3B4 SH3PXD2B SHOC2 SKI SMAD3 SMAD4 SMARCA4 SMARCB1 SMARCE1 SMC3 SOS1 SOX2 SOX9 STAMBP STRA6 TAB2 TBX1 TBX20 TBX3 TBX5 TCOF1 TFAP2B TGFBR1 TGFBR2 TLL1 TRIM32 TSC1 TSC2 TWIST1 UBR1 ZEB2 ZFPM2 ZIC3
Column: 13073_2019_709_MOESM8_ESM.xlsx-S41-Table_S41_Human_CHD_genes

Genes (726): AARS1 AARS2 ABCC9 ABHD5 ABL1 ACACB ACADVL ACE ACE2 ACKR3 ACSL4 ACTC1 ACVR1 ACVR2B ACVRL1 ADAM10 ADAM17 ADAM19 ADAMTS6 ADAMTS9 ADGRG6 ADH5 ADM ADRA1B AFAP1L2 AGT AGTR1 AGTR2 AIP AKAP12 AKAP13 AKAP6 ALDH1A2 ALPK3 AMN ANGPT1 ANKRD1 ANKRD17 ANKS6 AP4E1 APC APH1A APLNR AR ARID1A ARID2 ARID3B ARSB ATE1 ATMIN ATP2A2 AXIN1 AXIN2 B9D1 BAZ1B BBX BCAR1 BCL6 BCOR BECN1 BICC1 BMAL1 BMP10 BMP2 BMP4 BMPR1A BMPR2 BNIP3L BRAF BRCA1 BTC C2CD3 CACNA1I CALCRL CALR CAPN1 CAPN2 CAPNS1 CASP8 CAST CAV1 CAV3 CAVIN4 CC2D2A CCDC160 CCDC39 CCL13 CCM2 CCN1 CDC73 CDH2 CDH5 CDKN1B CENPF CEP290 CERT1 CFC1B CFLAR CHD7 CHMP5 CHRD CHST14 CIB2 CIMAP3 CIROZ CISD2 CITED2 CLEC4E CLU CNTRL COL18A1 COL1A1 COL2A1 COP1 CPLANE1 CRB2 CREBBP CRIPTO CRK CRKL CSK CSNK2A1 CSRP3 CTBP2 CTNNA3 CTNNB1 CXADR CXCL12 CXCR4 CYBRD1 CYP26A1 CYP27B1 CYP51A1 DAAM1 DAG1 DAGLA DAND5 DCHS1 DCTN5 DDR2 DDX11 DDX3X DEDD DES DGCR8 DHRS3 DICER1 DISP1 DLC1 DLL1 DLL4 DNAAF2 DNAAF3 DNAAF4 DNAH11 DNAH5 DNAI1 DNAJA3 DNASE1L2 DNM1L DNM2 DNMT3B DOCK1 DRC1 DSP DUSP6 DUSP8 DVL2 DVL3 DYNC2H1 DYNC2LI1 DYNLL1 DYRK1A ECE1 EDN1 EDNRA EFNA1 EFNB2 EGFR EGLN1 EGR2 EHMT1 EIF2B5 ELOA ELP1 EMC10 ENG EP300 EPB41L5 EPHA3 EPHB4 EPO EPOR ERBB2 ERBB3 ERBB4 ERG ESR1 ETV2 F2R FADD FAT4 FBLN1 FBN1 FBXW7 FDX1 FES FGF10 FGF16 FGF19 FGF8 FGF9 FGFBP3 FGFR1 FGFR2 FGFRL1 FHOD3 FIG4 FKBP1A FKBP1B FLNA FLRT2 FLRT3 FLT1 FN1 FOXA2 FOXC1 FOXC2 FOXD3 FOXH1 FOXJ1 FOXM1 FOXO1 FOXP4 FRAS1 FREM2 FRS2 FSTL1 FURIN FUZ FXN FXR1 GAB1 GATA4 GATA5 GATA6 GBE1 GBX2 GDF1 GHR GIPC1 GJA1 GJA5 GJC1 GNAQ GNAS GNG5 GPC3 GRB2 GREB1 GRHL2 GRIN2D GTF2I GTF2IRD1 GYS1 GYS2 HACE1 HAND1 HAND2 HAS2 HBEGF HCCS HDAC2 HDAC7 HECTD1 HECTD3 HEG1 HERC4 HEXIM1 HEY2 HGS HHEX HIC2 HIF1A HIRA HOPX HOXA1 HOXA13 HOXA3 HOXB4 HOXB7 HPRT1 HRAS HSD17B7 HSP90B1 HSPB8 HSPG2 HTR2B HTRA2 HUWE1 IDUA IFT122 IFT140 IFT172 IFT25 IFT27 IFT38 IFT46 IFT57 IFT74 IFT88 IGF2 IGF2R IGFBP2 IGHMBP2 IL17RD IL18 IL6 IL6ST INS INTU INVS ISL1 ITGAV ITGB1 ITGB8 ITPA JAG1 JARID2 JMJD6 JUN JUND JUP KAT6A KCNH2 KCNN4 KCTD10 KDM2A KDM4A KDM6A KDR KIAA0586 KIDINS220 KIF3A KIF3B KIF7 KIFAP3 KISS1R KL KLF3 KLF5 KLHL40 KLK3 KMT2B KMT2D KNOP1 KRAS KRIT1 LAMA5 LATS2 LBX1 LDB3 LEF1 LEFTY1 LEFTY2 LEMD2 LEPROTL1 LETM1 LHCGR LHX1 LIG3 LIN28A LMNA LMOD2 LOXL2 LRP1 LRP2 LTBP1 LTBP4 LUZP1 LY6E MAB21L2 MAP2K3 MAP2K5 MAP3K1 MAP3K3 MAPK1 MAPK11 MAPK14 MAPK6 MAPK7 MATR3 MB MBD4 MBTD1 MDM2 MDM4 MECOM MED1 MED12 MED24 MEF2C MEGF8 MEN1 MESP1 MGAT1 MGP MGRN1 MIB1 MID2 MIXL1 MKS1 MLST8 MMP21 MMP9 MOSPD3 MRE11 MRTFB MSTN MT-CO1 MUS81 MYBBP1A MYBPC3 MYCN MYH10 MYH11 MYH6 MYH7 MYL2 MYL7 MYLK3 MYO10 NACA NCKAP1 NCOR2 NCSTN NDST1 NEK8 NF1 NFAT5 NFATC1 NGF NIPBL NKX2-5 NODAL NOS1 NOS2 NOS3 NOTCH1 NOTCH2 NOX4 NPRL3 NR1D1 NR2F2 NR3C2 NR6A1 NRP1 NSD2 NTF3 NTRK3 NXN ODAD2 ODAD3 OPA3 OSR1 OTX2 OVOL2 PAK4 PARD3 PARD3B PARVA PATZ1 PAX3 PBRM1 PCSK5 PCSK6 PDCD1 PDE12 PDGFB PDGFRA PDGFRB PDHA1 PDLIM7 PDPK1 PDPN PDS5A PDS5B PENK PEPD PFKFB2 PHC1 PIGV PIK3C3 PIK3CA PIK3CB PIK3CG PIKFYVE PINK1 PIP5K1C PITX2 PJA2 PKD1 PKD1L1 PKD2 PKP2 PLA2G4A PLAGL1 PLCE1 PLEKHG5 PLIN5 PLRG1 PLVAP PLXND1 PNN PNPLA2 POFUT1 POGLUT1 POR POSTN PPARG PPARGC1A PPP1R13L PPP3CB PPP3R1 PRDM1 PRDM16 PRDM4 PRICKLE1 PRKAR1A PRKCI PRKD1 PSEN1 PSKH1 PTCD2 PTCH1 PTEN PTK2 PTK7 PTPN11 PTPN12 PTPRB PTPRJ PXN QKI RAC1 RAF1 RAMP2 RAPGEF2 RB1CC1 RBL2 RBM20 RBP4 RBPJ RCAN1 RDH10 RERE RETREG3 RFX3 RHEB RHOBTB3 RIC8B RIPPLY3 RNF10 RNF4 ROBO1 ROR2 RPGRIP1L RPL38 RPS6KA2 RPS6KA6 RPSA RSPO3 RTEL1 RTTN RXRA RYR1 RYR2 SALL4 SC5D SCN5A SCN8A SEC24B SEMA3C SEMA3D SENP2 SGCD SGCG SGSH SH3PXD2B SHC1 SHH SHOC2 SHOX2 SIRT1 SLC38A10 SLC39A4 SLC6A4 SLC6A6 SLC8A1 SLC9A1 SLIT3 SMAD2 SMAD4 SMAD5 SMAD6 SMAD7 SMARCA4 SMG1 SMG9 SMO SMYD1 SNAI1 SNAI2 SNX17 SNX27 SOD2 SOS1 SOX11 SOX4 SOX9 SPARC SPEG SPEN SPP1 SPRY2 SPTBN1 SRF SRSF1 SRSF10 SSR1 STRAP SUFU SUMO2 TAB1 TAL1 TAX1BP1 TBC1D32 TBX1 TBX18 TBX2 TBX20 TBX3 TBX5 TBX6 TBXT TCTN2 TDG TEAD1 TEK TFAM TFAP2A TGFB1 TGFB2 TGFBR2 TGFBR3 TH THBD THBS1 THRA TIE1 TIMP3 TIMP4 TKT TLL1 TLR2 TMED2 TMEM100 TMEM106B TMEM67 TMOD1 TNF TNNI3 TNNT2 TP53 TRIM37 TRIM54 TRIP11 TSC1 TSC2 TSC22D1 TTBK2 TTC7A TTN TXNIP TXNRD2 UBE2U UBE3C UBP1 UBR4 USP12 USP24 USP8 USP9X VAC14 VANGL2 VCAM1 VCAN VCL VDR VEGFA VEGFB VHL WASF2 WDPCP WDR1 WDR35 WNK1 WNT5A WRN WT1 XBP1 XIAP XIRP2 YAP1 YWHAE YWHAQ ZBTB14 ZFP36L1 ZFPM1 ZFPM2 ZIC3 ZMIZ1 ZMPSTE24 ZNF366 ZNF521 ZSCAN10
Column: 13073_2019_709_MOESM8_ESM.xlsx-S42-Table_S42_Mouse_CHD_genes

Genes (29): ALOX15 ARHGEF12 ARID2 BAIAP3 CACNA2D1 CHD7 COL20A1 CRAMP1 CREBBP DENND4B DET1 FLT4 FOXC2 GATA4 GNB1 HERC2 KALRN KIF26A KLF2 MIB1 RET RYR1 RYR2 SOS1 SRRM2 TCHH TPR TTC28 ZNF366
Column: 13073_2019_709_MOESM4_ESM.xlsx-S10-Unnamed_4
Caption: on cases and controls (described in the “Methods” section), we identified 30 genes (with 5**4**)  Additional file 4: Enrichment analyses in validation set: Table S10. De novo mutations in the filtered validation dataset, Table S11. IPA canonical pathways among 30 genes in validation dataset, Table S12. InnateDB pathway analysis among 30 genes in validation dataset, Table S13. InnateDB GO analysis among 30 genes in validation dataset, Table S14a. IPA Networks among 30 genes in validation dataset, Table S14b. NetworkAnalyst PPI Network among 30 genes in validation dataset, Table S15. InnateDB GO analysis among 30 random genes from unfiltered validation dataset

Genes (36): ARHGEF12 ARID2 CACNA1C CACNA1S CACNA2D1 CALM1 CHD7 CREBBP CSK CTBP1 ESR1 FLT4 FOXO1 GATA4 HSP90AA1 KALRN KLF2 MIB1 PPARG PRKACA PXN RAC3 RET RHOA RHOV RYR1 RYR2 SMAD2 SMARCC1 SOS1 STAT3 TTC28 UBB UBC WDR6 ZNF366
Column: 13073_2019_709_MOESM4_ESM.xlsx-S14b-Unnamed_1

Genes (127): ACTB AKAP12 AKAP13 APBB1 ASAP3 BICD1 BOD1L1 BRAF BRD4 BRINP3 CABIN1 CACNA1A CACNA1C CAD CDK13 CDKL2 CFH CHAD CHD4 CHD7 CPD CRIM1 CTNNB1 CTR9 CYP21A2 DDX10 DDX3X DGUOK DMXL2 DNAJC13 DSCAML1 EEPD1 EFR3A ELN FBN1 FBXO10 FEZ1 FLT4 GAN GANAB GATA6 GPR20 GPRC5C HECTD4 HEPACAM HIVEP2 HSP90AA1 IGF2R IQGAP1 ITPR3 ITPRID1 JAG1 KDM5A KIF15 KMT2D KMT5B KRT13 LAMB1 LAMC1 LVRN LZTS1 MASTL MINK1 MKRN2 MYRF NAA15 NGFR NOMO1 NOTCH1 NOTCH2 NR6A1 NSD1 NSD2 PCNX2 PER3 PHIP PHPT1 PHRF1 POGZ POLE PRDM1 PRKCH PRRC2B PTEN PTPN11 PYGL RABGAP1L RACGAP1 RAF1 RBFOX2 RETSAT ROCK2 RPL5 RPUSD4 RYR3 SAMD11 SCAP SCN10A SLC6A9 SLIT3 SLX4 SMAD2 SMCR8 SOS1 SPG7 SSH2 SUGP2 TAB2 TBX5 TENM4 TJP2 TSC1 U2SURP UBR3 UBR4 UNC13C URB2 USP4 WAC WASHC5 WHAMM WIPI2 ZDHHC18 ZNF268 ZNF292 ZNF500 ZNF675
Column: 13073_2019_709_MOESM5_ESM.xlsx-S16-Unnamed_1; 13073_2019_709_MOESM5_ESM.xlsx-S17-Table_S17_Priority_scores_of_127_genes_in_CHD_cases_based_on_human_CHD_genes_only; 13073_2019_709_MOESM1_ESM.xlsx-S2-Unnamed_5
Caption: of hits (2 or 3), while the genes with higher number of hits (> **5**)  Additional file 5: Gene prioritization: Table S16. Priority scores of 127 genes in cases, Table S17. Priority scores of 127 genes in CHD cases based on human CHD genes only, Table S18. Average biological distance of each candidate gene to human and mouse CHD genes based on Human Gene Connectome

Genes (118): ACTB AKAP12 AKAP13 APBB1 ASAP3 BICD1 BOD1L1 BRAF BRD4 BRINP3 CABIN1 CACNA1A CACNA1C CAD CDK13 CDKL2 CFH CHAD CHD4 CHD7 CPD CRIM1 CTNNB1 CTR9 CYP21A2 DDX10 DDX3X DGUOK DMXL2 DNAJC13 DSCAML1 EEPD1 EFR3A ELN FBN1 FBXO10 FEZ1 FLT4 GANAB GATA6 GPRC5C HECTD4 HIVEP2 HSP90AA1 IGF2R IQGAP1 ITPR3 JAG1 KDM5A KIF15 KMT2D KMT5B KRT13 LAMB1 LAMC1 LVRN LZTS1 MASTL MINK1 MKRN2 MYRF NAA15 NGFR NOMO1 NOTCH1 NOTCH2 NR6A1 NSD1 NSD2 PER3 PHIP PHPT1 PHRF1 POGZ POLE PRDM1 PRKCH PRRC2B PTEN PTPN11 PYGL RABGAP1L RACGAP1 RAF1 RBFOX2 RETSAT ROCK2 RPL5 RPUSD4 RYR3 SCAP SCN10A SLC6A9 SLIT3 SLX4 SMAD2 SMCR8 SOS1 SPG7 SSH2 SUGP2 TAB2 TBX5 TJP2 TSC1 UBR3 UBR4 UNC13C URB2 USP4 WAC WASHC5 WIPI2 ZDHHC18 ZNF268 ZNF292 ZNF500 ZNF675
Column: 13073_2019_709_MOESM5_ESM.xlsx-S18-Table_S18_Average_biological_distance_of_each_candidate_gene_to_human_and_mouse_CHD_genes_based_on_Human_Gene_Connectome

Genes (149): ABL1 ACTB ADAM10 AKAP13 AKT1 APBB1 APP AURKA BICD1 BOD1L1 BRAF BRD4 CABIN1 CABP1 CACNA1A CACNA1C CAD CALR CAV1 CCT7 CDK13 CDK2 CDK4 CDK9 CFL1 CHD4 CHD7 CREBBP CSK CSNK1D CSNK2A1 CTNNB1 CTR9 DDX10 DDX3X DVL2 EGFR EHMT2 EPHA2 ERCC1 FBN1 FBXW11 FLT4 GANAB GATA4 GATA6 GRB2 GSK3B HDAC1 HDAC10 HDAC2 HEY2 HIVEP2 HRAS HSP90AA1 HSP90AB1 IGF1R IKBKB IQGAP1 ITPR3 JAG1 KAT2B KAT5 KDM1A KDM5A KDM6A KDR KIF15 KMT2D KRAS MAP3K5 MAPK1 MFAP5 MINK1 MKKS MTOR MYC NAA15 NCK1 NGFR NIFK NLK NOMO1 NOTCH1 NOTCH2 NSD2 OCRL PABPC1 PER3 PLK1 POLE PPIH PRDM1 PRKACA PRKACB PRKCD PRKCH PRKDC PSEN2 PTEN PTPN11 PXN PYGL RAB6A RAC1 RAC2 RAC3 RACGAP1 RACK1 RAF1 RANBP9 RB1 RBL1 RBPJ RHOA RHOBTB2 RHOV ROCK2 RPL5 RPS27A RPS6KB1 SALL4 SLIT3 SLX4 SMAD2 SMARCC1 SOS1 SRC SSH2 SSRP1 SUPT5H TBX5 TJP1 TJP2 TP53 TSC1 TSC2 UBC UBR4 USP4 WASL WNT3 WNT5A WWTR1 YAP1 YWHAB YWHAH YWHAQ ZFPM1
Column: 13073_2019_709_MOESM3_ESM.xlsx-S9b-Unnamed_1
Caption: 10−4, and nitric oxide signaling in the cardiovascular system [50] (FDR = 1.55 × 10−**3**)  Additional file 3: Enrichment analyses in cases and controls: Table S4. IPA canonical pathways among 127 genes in cases, Table S5. InnateDB pathway analysis among 127 genes in cases, Table S6. InnateDB GO analysis among 127 genes in cases, Table S7. InnateDB pathway analysis among 36 genes in controls, Table S8. IPA top diseases and functions among 127 genes in cases, Table S9a. IPA Networks among 127 genes in cases, Table S9b. NetworkAnalyst PPI Network among 127 genes in cases

Genes (126): ACTB AKAP12 AKAP13 APBB1 ASAP3 BICD1 BOD1L1 BRAF BRD4 BRINP3 CABIN1 CACNA1A CACNA1C CAD CDK13 CDKL2 CFH CHAD CHD4 CHD7 CPD CRIM1 CTNNB1 CTR9 CYP21A2 DDX10 DDX3X DGUOK DMXL2 DNAJC13 DSCAML1 EEPD1 EFR3A ELN FBN1 FBXO10 FEZ1 FLT4 GAN GANAB GATA6 GPR20 GPRC5C HECTD4 HEPACAM HIVEP2 HSP90AA1 IGF2R IQGAP1 ITPR3 ITPRID1 JAG1 KDM5A KIF15 KMT2D KMT5B KRT13 LAMB1 LAMC1 LVRN LZTS1 MASTL MINK1 MKRN2 MYRF NAA15 NGFR NOMO1 NOTCH1 NOTCH2 NR6A1 NSD1 NSD2 PCNX2 PER3 PHIP PHPT1 PHRF1 POGZ POLE PRDM1 PRKCH PTEN PTPN11 PYGL RABGAP1L RACGAP1 RAF1 RBFOX2 RETSAT ROCK2 RPL5 RPUSD4 RYR3 SAMD11 SCAP SCN10A SLC6A9 SLIT3 SLX4 SMAD2 SMCR8 SOS1 SPG7 SSH2 SUGP2 TAB2 TBX5 TENM4 TJP2 TSC1 U2SURP UBR3 UBR4 UNC13C URB2 USP4 WAC WASHC5 WHAMM WIPI2 ZDHHC18 ZNF268 ZNF292 ZNF500 ZNF675
Column: 13073_2019_709_MOESM1_ESM.xlsx-S2-Unnamed_4
Caption: The ethnicity and sex distributions of cases and controls are given in Additional file **1**  Additional file 1: Cases and controls: Table S1. Ethnicity and sex distributions of all CHD cases and controls, Table S2. Filtered de novo mutations in cases, Table S3. Filtered de novo mutations in controls

Genes (35): ABCA12 ATOSA CCSER2 CD248 CERS4 CPLANE1 CSNK1D CYTIP DHX37 DNMT1 DOCK10 EPB41L3 JAKMIP1 KIF6 LPCAT3 MYO1B MYO1C NEFH NUDT16L1 POGK POLR2A PTPRF PTPRJ RALGAPA2 RFX3 SNAP91 SPOCK3 SYNPO TTC7A UGT2B4 WWC2 YIF1A ZMYND10 ZNF750 ZNF780A
Column: 13073_2019_709_MOESM1_ESM.xlsx-S3-Unnamed_4

Genes (36): ABCA12 ATOSA CCSER2 CD248 CERS4 CPLANE1 CSNK1D CYTIP DHX37 DNMT1 DOCK10 EPB41L3 JAKMIP1 KIF6 LPCAT3 MYO1B MYO1C NEFH NUDT16L1 POGK POLR2A PTPRF PTPRJ RALGAPA2 RFX3 SNAP91 SPOCK3 SYNPO TTC7A TUBGCP5 UGT2B4 WWC2 YIF1A ZMYND10 ZNF750 ZNF780A
Column: 13073_2019_709_MOESM1_ESM.xlsx-S3-Unnamed_5

Genes (59): ACTB AKAP13 AKT1 AURKA BRAF BRD4 CABIN1 CACNA1C CAV1 CDK2 CDK9 CREBBP CSK DLL1 EGFR ERCC1 FLT4 GATA4 GATA6 HDAC1 HDAC2 HEY2 HSP90AA1 IQGAP1 ITPR3 JAG1 KAT2B KDR KIF15 MAP3K5 MAPK1 MINK1 MYC NAA15 NOTCH1 NOTCH2 PLK1 POLE PRDM1 PRKACA PRKCH PRKDC PTPN11 RAC1 RAC2 RHOA RHOBTB2 SLX4 SMAD2 SRC TBX5 TJP1 TJP2 UBC UBR4 WASL WWTR1 YWHAB YWHAQ
Column: 13073_2019_709_MOESM6_ESM.xlsx-S22-Unnamed_1
Caption: performed pathway enrichment analyses and gene prioritization in the two subgroups separately. We identified **6**  Additional file 6: Enrichment analysis in isolated and syndromic CHD: Table S19. IPA canonical pathways among 64 genes in isolated CHD cases, Table S20. InnateDB pathway analysis among 64 genes in isolated CHD cases, Table S21. InnateDB GO analysis among 64 genes in isolated CHD cases, Table S22. NetworkAnalyst PPI Network among 64 genes in isolated CHD cases, Table S23. Priority scores of 64 genes in isolated CHD cases, Table S24. IPA canonical pathways among 105 genes in syndromic CHD cases, Table S25. InnateDB pathway analysis among 105 genes in syndromic CHD cases, Table S26. InnateDB GO analysis among 105 genes in syndromic CHD cases, Table S27. NetworkAnalyst PPI Network among 105 genes in syndromic CHD cases, Table S28. Priority scores of 105 genes in syndromic CHD cases

Genes (64): ACTB AKAP12 AKAP13 BRAF BRD4 BRINP3 CABIN1 CACNA1C CFH CHAD CHD7 CRIM1 CYP21A2 DMXL2 DNAJC13 DSCAML1 ELN FBXO10 FLT4 GATA6 GPR20 GPRC5C HEPACAM HSP90AA1 IGF2R IQGAP1 ITPR3 JAG1 KIF15 KMT5B LAMC1 LZTS1 MINK1 MKRN2 NAA15 NOTCH2 NR6A1 PCNX2 PHIP PHRF1 POGZ POLE PRDM1 PRKCH PTPN11 RABGAP1L RETSAT RYR3 SCAP SCN10A SLX4 SMAD2 SMCR8 TBX5 TJP2 UBR4 UNC13C URB2 WAC WASHC5 WHAMM ZDHHC18 ZNF268 ZNF675
Column: 13073_2019_709_MOESM6_ESM.xlsx-S23-Unnamed_1

Genes (115): ABL1 ACTB AKAP13 AKT1 APBB1 APP BOD1L1 BRAF BRD4 CABIN1 CABP1 CACNA1A CACNA1C CAD CAV1 CCT7 CDK13 CDK2 CDK4 CDK9 CFL1 CHD4 CHD7 CREBBP CSNK1D CSNK2A1 CTNNB1 CTR9 DDX10 DDX3X EHMT2 EPHA2 FBXW11 FLT4 GANAB GATA4 GATA6 GRB2 HDAC1 HDAC10 HDAC2 HEY2 HIVEP2 HRAS HSP90AB1 IGF1R IKBKB IQGAP1 KAT2B KAT5 KDM1A KDM5A KDR KMT2D KRAS MAP3K5 MAPK1 MINK1 MYC NAA15 NCK1 NGFR NIFK NLK NOTCH1 NSD2 OCRL PABPC1 PER3 PLK1 POLE PRDM1 PRKACA PRKACB PRKCD PRKCH PTEN PTPN11 PXN PYGL RAC1 RAC3 RACGAP1 RACK1 RAF1 RANBP9 RB1 RBL1 RBPJ RHOA RHOV ROCK2 RPL5 RPS27A SALL4 SLIT3 SMAD2 SMARCC1 SOS1 SRC SSH2 SSRP1 SUPT5H TBX5 TP53 TSC1 TSC2 UBC UBR4 USP4 WNT3 YWHAB YWHAH YWHAQ ZFPM1
Column: 13073_2019_709_MOESM6_ESM.xlsx-S27-Unnamed_1

Genes (105): ACTB AKAP12 AKAP13 APBB1 ASAP3 BOD1L1 BRAF BRD4 CABIN1 CACNA1A CACNA1C CAD CDK13 CDKL2 CHAD CHD4 CHD7 CPD CRIM1 CTNNB1 CTR9 DDX10 DDX3X DGUOK DMXL2 DSCAML1 EEPD1 EFR3A ELN FBN1 FBXO10 FEZ1 GAN GANAB GATA6 GPR20 GPRC5C HECTD4 HEPACAM HIVEP2 IGF2R ITPRID1 KDM5A KIF15 KMT2D KRT13 LAMB1 LVRN LZTS1 MASTL MINK1 MKRN2 MYRF NAA15 NGFR NOTCH1 NR6A1 NSD1 NSD2 PCNX2 PER3 PHIP PHPT1 PHRF1 POGZ POLE PRDM1 PRKCH PRRC2B PTEN PTPN11 PYGL RACGAP1 RAF1 RBFOX2 RETSAT ROCK2 RPL5 RPUSD4 RYR3 SAMD11 SCAP SCN10A SLC6A9 SLIT3 SMAD2 SMCR8 SOS1 SPG7 SSH2 SUGP2 TAB2 TBX5 TENM4 TSC1 U2SURP UBR3 UBR4 UNC13C USP4 WAC WASHC5 ZNF268 ZNF292 ZNF500
Column: 13073_2019_709_MOESM6_ESM.xlsx-S28-Unnamed_1

Genes (57): ACTB AKAP13 AKT1 CAV1 CDK13 CDK4 CFL1 CHD4 CSK CTNNB1 DDX10 DDX3X EPHA2 FLT4 GATA6 GRB2 HDAC10 HEY2 HSP90AB1 IGF1R ITPR3 JAG1 KDR KMT2D MAP3K5 MAPK1 MINK1 NAA15 NCK1 NGFR NIFK NOTCH1 PABPC1 PRKACB PRKCD PRKCH PTPN11 PYGL RAC1 RACK1 RAF1 RANBP9 RHOA RHOV ROCK2 RPL5 RPS27A SLIT3 SMARCC1 SOS1 SRC SSH2 TP53 UBC UBR4 YWHAB ZFPM1
Column: 13073_2019_709_MOESM7_ESM.xlsx-S32-Unnamed_1
Caption: Figure S3 for details. Among 301 patients carrying possibly damaging DNVs, 84 had CTD (2**7**)  Additional file 7: Enrichment analysis in CTD and LVO: Table S29. IPA canonical pathways among 59 genes in conotruncal defects (CTD), Table S30. InnateDB pathway analysis among 59 genes in conotruncal defects (CTD), Table S31. InnateDB GO analysis among 59 genes in conotruncal defects (CTD), Table S32. NetworkAnalyst PPI Network among 59 genes in conotruncal defects (CTD), Table S33. Priority scores of 59 genes in conotruncal defects (CTD), Table S34. IPA canonical pathways among 68 genes in left ventricular outflow tract obstruction (LVO), Table S35. InnateDB pathway analysis among 68 genes in left ventricular outflow tract obstruction (LVO), Table S36. InnateDB GO analysis among 68 genes in left ventricular outflow tract obstruction (LVO), Table S37. NetworkAnalyst PPI Network among 68 genes in left ventricular outflow tract obstruction (LVO), Table S38. Priority scores of 68 genes in left ventricular outflow tract obstruction (LVO)

Genes (59): ACTB AKAP13 BRINP3 CACNA1A CDK13 CFH CHD4 CHD7 CYP21A2 DDX10 DDX3X DMXL2 DNAJC13 DSCAML1 FEZ1 FLT4 GAN GATA6 IGF2R ITPR3 JAG1 KMT2D KMT5B KRT13 LAMC1 LVRN LZTS1 MINK1 NAA15 NGFR NOTCH1 NSD1 PCNX2 PHPT1 POGZ POLE PRKCH PTPN11 PYGL RAF1 RBFOX2 RETSAT ROCK2 RPL5 RYR3 SAMD11 SCN10A SLIT3 SOS1 SPG7 SSH2 SUGP2 U2SURP UBR4 UNC13C WAC WASHC5 ZDHHC18 ZNF500
Column: 13073_2019_709_MOESM7_ESM.xlsx-S33-Unnamed_1

Genes (45): ADAM10 AKAP13 AKT1 BOD1L1 BRD4 CABIN1 CDK13 CDK4 CDK9 CHD4 CTNNB1 CTR9 DVL2 EHMT2 FBN1 GANAB GSK3B HDAC1 HDAC10 HDAC2 IGF1R JAG1 KDM1A KDM5A KMT2D MFAP5 NOTCH1 NOTCH2 PLK1 PRDM1 RACGAP1 RAF1 RB1 RBPJ RHOV RPL5 RPS27A SSRP1 SUPT5H TSC1 UBC UBR4 USP4 YWHAB YWHAQ
Column: 13073_2019_709_MOESM7_ESM.xlsx-S37-Unnamed_1

Genes (68): AKAP12 AKAP13 ASAP3 BOD1L1 BRD4 BRINP3 CABIN1 CACNA1A CDK13 CDKL2 CHD4 CHD7 CPD CTR9 CYP21A2 DGUOK DSCAML1 EEPD1 ELN FBN1 FBXO10 GANAB GPRC5C HECTD4 HEPACAM HIVEP2 JAG1 KDM5A KMT2D KRT13 LAMB1 LAMC1 LVRN MASTL MKRN2 MYRF NOTCH1 NOTCH2 PCNX2 PER3 PHIP PHRF1 POGZ POLE PRDM1 RABGAP1L RACGAP1 RAF1 RBFOX2 RPL5 RPUSD4 RYR3 SAMD11 SCAP SCN10A SLC6A9 SPG7 SSH2 TAB2 TENM4 TSC1 UBR4 URB2 USP4 WIPI2 ZDHHC18 ZNF292 ZNF675
Column: 13073_2019_709_MOESM7_ESM.xlsx-S38-Unnamed_1

Genes (21): ACACB AIP CALR CDC73 CSNK2A1 DAG1 DSP GBE1 HDAC7 HEXIM1 HUWE1 KIFAP3 MGRN1 MYH10 NEK1 NSD2 PPP3CB RAPGEF2 RBPJ SOX2 ZEB2
Column: 13073_2019_Article_709.nxml--Known
Caption: Interestingly, five of the **2**  Twenty-three plausible CHD candidate genesAPBB1BOD1L1BRD4CABIN1CADCDK13CHD4CTR9GANABHSP90AA1IQGAP1KDM5ALAMB1LAMC1MINK1NAA15PHIPPOGZPYGLRACGAP1ROCK2TJP2USP4

Paper: PMC6961332
